Paper: PMC2696759
Gene lists read by software from the paper's tables and supplementary files (Rummagene). Names were converted to human gene symbols, whatever the organism studied; row order is not kept.

Column: 6605064a.nxml--Unnamed_2
Caption: differentially expressed 161 genes were selected as informative gene set and are listed in **Table 2**  List of informative 161 genes defining responders and non-responders—CREBBPC20orf116SLC25A40ZNF598RCOR1TACSTD1ZNF397RTP3AARS2RARACASP7AZIN1PABPN1NDUFS7C9orf142SNX21C12orf47CCRL1GLG1MRPS21ABCA2AXIN2NOXA1COX4I1PCSK7FABP3C20orf111CASTPCDHA1MATKUBE2Q1GPATCH4PARP2HALASCC3KRTAP9-8MAGED4BSPHK1CCDC109AGPR139C1orf78LRRC50FAM125BIFT52C3orf36GUCA1BEDF1CCDC69NDUFS6CD93ENO2CDCP2FOXN3DEF8TNS3FAM40APRDM7NNMTRPL9ITM2CBEX4CSNK1G1EEF2KDNAJC8GP5DPH3RPS21ADCYAP1R1C5orf25FGF3FABP7HSD11B1OPTNWT1C8GCADM1GH1DNPEPINTS4SRA1RPS25SH2D3CNDUFA12TDRD1FBXW11CBFA2T3TCF3LASS5ACTR1BRPS4XCDK6AVILC1orf136CDC42BPGGDAP1L1C12orf4KIAA0415PDLIM2KHKSLC36A1TBRG4CD59PEX26VEGFCDTX2ELAVL3BSDC1FUBP3CCDC48EPHA6ST8SIA1MKKSMGAMMP20SLC23A2GABARAPL1PKLR
Genes (114): AARS2 ABCA2 ACTR1B ADCYAP1R1 AP5Z1 ASCC3 AVIL AXIN2 AZIN1 BEX4 BSDC1 C8G CADM1 CASP7 CAST CBFA2T3 CCDC69 CD59 CD93 CDC42BPG CDCP2 CDK6 CERS5 COX4I1 CREBBP CSNK1G1 DDRGK1 DEF8 DISC1 DNAAF1 DNAJC8 DNPEP DPH3 DTX2 EDF1 EEF2K EFCC1 ELAVL3 ENO2 EPCAM EPHA6 EVA1B FABP3 FABP7 FASTKD4 FBXW11 FERRY3 FGF3 FOXN3 FUBP3 GABARAPL1 GDAP1L1 GH1 GLG1 GP5 GPATCH4 GPR139 GUCA1B HAL HSD11B1 IFT52 INTS4 ITM2C KHK KRTAP9-8 MAGED4B MATK MCU MGA MKKS MMP20 MRPS21 MVB12B NDUFA12 NDUFS6 NDUFS7 NNMT NOXA1 OPTN OSER1 PABPN1 PARP2 PAXX PCDHA1 PCSK7 PDLIM2 PEX26 PKLR PRDM7 RARA RCOR1 RPL9 RPS21 RPS25 RPS4X RTP3 SH2D3C SIMC1 SLC23A2 SLC25A40 SLC36A1 SNX21 SPHK1 SRA1 ST8SIA1 STRIP1 TCF3 TDRD1 TNS3 UBE2Q1 VEGFC WT1 ZNF397 ZNF598
